Source: Rummagene, which extracts columns of genes from supplementary tables. Genes are given as human symbols even where the study used another organism, and not in the table's order.

Genes (6): PPP2R1B, ABL1, PRKCA, PPP2R2A, PPP2R5A, B2M
Column: v1.xml-TABLE_II-Symbol

Paper: PMC3394435
